Gene lists read by software from the paper's tables and supplementary files (Rummagene). Names were converted to human gene symbols, whatever the organism studied; row order is not kept.

Genes (9): ADCY8 ATF6 ATF6B ATP1B1 CDKAL1 CISD2 THADA TMEM38A XBP1
Column: 41598_2023_33764_MOESM1_ESM.docx-2-Supplementary_Table_S3_WFS1_direct_interacting_proteins_predictied_by_STRING
Caption: The Wolfram syndrome type 1 (WF**S1**)  Supplementary Information

Paper: PMC10130013
